Paper: PMC8076201
Source: Rummagene, which extracts columns of genes from supplementary tables. Genes are given as human symbols even where the study used another organism, and not in the table's order.

Column: 41398_2021_1359_MOESM3_ESM.xlsx-Statistics-Unnamed_2; 41398_2021_1359_MOESM3_ESM.xlsx-Statistics-Unnamed_3
Caption: between groups. For example, there was differential mRNA expression of C-X-C Motif Chemokine Ligand **3**  Supplementary Table 3
Genes (158): ABCA1, ABCC2, ABL1, ACOD1, ADAM9, ADAMTS13, AICDA, AKAP8, ANKRD1, ARG1, AXL, BCR, CACTIN, CAMP, CAPN2, CARD16, CASP1, CCL2, CCR5, CD14, CD180, CD274, CD36, CD68, CD80, CD86, CDC73, CDK19, CDK4, CEBPB, CEBPE, CHMP5, CMPK2, CSF2, CSF3, CTR9, CTSG, CX3CR1, CXCL1, CXCL10, CXCL11, CXCL13, CXCL2, CXCL3, CXCL5, CXCL6, CXCL8, CXCL9, DAB2IP, DEFA1, DEFA1B, DEFA3, DEFA4, DEFA6, EDNRB, GFI1, GHSR, GSTP1, HAMP, HAVCR2, HDAC5, HMGB1, HMGB2, HSF1, ICAM1, IL10, IL12A, IL12B, IL1A, IL1B, IL1RN, IL36A, IL36B, IL36G, IL36RN, IL37, IL38, IL6, IRAK1, IRF3, IRF8, IRGM, KLRK1, KMO, LBP, LCN2, LDOC1, LILRB2, LITAF, LY96, MAPK14, MAPK8, MEF2C, MRC1, MYD88, NFKB1, NFKBIB, NFKBIL1, NLRP3, NLRP7, NOD2, NR1D1, NR1H2, NR1H3, NR1H4, NR1I2, NR1I3, NUGGC, PABPN1, PAF1, PDCD1LG2, PDCD4, PDE4B, PF4, PF4V1, PLAA, PLSCR3, PLSCR4, PPARD, PPARGC1A, PPBP, PRPF8, PYCARD, RARA, RELA, RHOA, RIPK2, SBNO2, SELENOS, SERPINE1, SGMS1, SHPK, SIRPA, SRC, STAP1, STAR, TBXA2R, TFPI, TICAM1, TICAM2, TLR4, TLR5, TNF, TNFAIP3, TNFRSF1B, TNFSF4, TNIP2, TNIP3, TRAF6, TRIM41, TSPO, UPF1, VDR, VIM, WNT5A, XBP1, ZC3H12A, ZFP36

Column: 41398_2021_1359_MOESM2_ESM.xlsx-Statistics-Unnamed_2; 41398_2021_1359_MOESM2_ESM.xlsx-Statistics-Unnamed_3
Caption: C-X-C Motif Chemokine Ligand 3 (CXCL3) between groups on Day 8, and of CXCL3, CCL**2**  Supplementary Table 2
Genes (21): CCL2, CCL3, CCL4, CCL5, CCL8, CXCL1, CXCL10, CXCL11, CXCL2, CXCL3, CXCL8, IL10, IL12A, IL12B, IL1A, IL1B, IL1RN, IL6, IL6R, NFKB1, TNF
